Paper: PMC9886283 (part 13 of 238)
Gene lists read by software from the paper's tables and supplementary files (Rummagene). Names were converted to human gene symbols, whatever the organism studied; row order is not kept.

Column: Table1.XLSX-target_module_up_symbol-Unnamed_179
Caption: Click here for additional data file
Genes (2485): AADAC AAK1 ABAT ABCA1 ABCB6 ABCD2 ABCE1 ABCF3 ABHD6 ABITRAM ACACA ACAD8 ACADS ACADSB ACBD3 ACBD4 ACHE ACLY ACOT11 ACOX2 ACSL3 ACSL5 ACTB ACTL6A ACTN3 ACTR5 ACYP2 ADAM10 ADAM11 ADAM17 ADAM22 ADAM30 ADAMDEC1 ADAMTS6 ADAP2 ADARB1 ADAT1 ADCK2 ADCY7 ADD2 ADGRA3 ADGRB1 ADGRE5 ADGRG1 ADORA2B ADPRM ADRB2 ADSS2 AFDN AFF1 AFG2B AFG3L2 AGBL2 AGBL5 AGFG2 AGL AGPAT5 AGPS AGR2 AGT AHI1 AIMP2 AIRIM AK1 AK2 AK5 AKAP17A AKAP5 AKAP8L AKAP9 AKIRIN1 AKR1B1 AKT1 ALDH1L1 ALDH3B1 ALDOC ALG5 ALG6 ALG8 ALOXE3 ALS2CL AMBRA1 AMD1 AMOTL2 AMPH ANAPC13 ANAPC5 ANGPT2 ANGPTL2 ANK1 ANKLE2 ANKRD11 ANKRD27 ANKRD46 ANP32B ANXA6 ANXA9 AOAH AOC2 AP1G1 AP2S1 AP3B2 AP3M2 APBA2 APBB1IP APC2 APH1B APLP1 APOBEC2 APOBR APOE APOL3 APPBP2 APPL2 APRT AQP3 ARAP2 ARB2A ARCN1 AREL1 ARF4 ARFGEF1 ARFGEF2 ARFIP1 ARHGAP1 ARHGAP19 ARHGAP24 ARHGAP32 ARHGAP33 ARHGAP35 ARHGAP44 ARHGEF10 ARHGEF11 ARHGEF4 ARHGEF5 ARHGEF6 ARID3A ARID4B ARID5B ARK2N ARL15 ARL2 ARL4C ARL6IP1 ARL6IP4 ARL6IP5 ARMC6 ARMCX4 ARMH3 ARPC1A ARPC5L ARPP19 ARSB ARSF ART3 ASAP3 ASF1B ASH1L ASH2L ASNSD1 ASPH ASPM ASTN2 ATAD2 ATF1 ATG101 ATG7 ATIC ATM ATMIN ATP13A1 ATP1B1 ATP1B3 ATP2B2 ATP2C1 ATP5F1A ATP5F1C ATP5MC2 ATP5MJ ATP6AP2 ATP6V0B ATP6V0E1 ATP6V0E2 ATP6V1B2 ATP6V1C1 ATP6V1E1 ATPAF2 ATR ATRN ATRNL1 ATRX ATXN7 AUNIP AURKA AVEN AVPR1A AXL B3GALNT1 B4GALNT1 B4GALT3 BAALC BAK1 BARX2 BBIP1 BBLN BCKDHB BCKDK BCL11A BCL2L10 BCL2L14 BCL9 BCLAF1 BCOR BEAN1 BEGAIN BEX4 BFSP1 BGN BHLHE40 BICDL1 BIRC2 BIRC5 BLCAP BLK BLMH BLTP2 BMAL1 BMAL2 BMP4 BMS1 BMX BNC2 BRCA1 BRCC3 BRD7 BRD8 BRF2 BRSK2 BRWD1 BTBD1 BTD BTG1 BTK BUB1 BUD23 BUD31 BYSL BZW1 BZW2 C10orf95 C11orf24 C11orf58 C11orf68 C14orf93 C1D C1QA C1QTNF1 C1S C1orf159 C1orf174 C2CD2 C2CD3 C2orf68 C3 C3AR1 C6orf47 C9orf78 CA8 CA9 CACNG2 CACNG3 CALB2 CALCOCO1 CALCRL CALD1 CALML5 CALU CALY CAMK1 CAMK1G CAMK2B CAMKV CAND2 CANX CAP1 CAPN11 CAPNS1 CAPRIN1 CAPZA2 CARD9 CARF CARS1 CASD1 CASK CASP1 CASP2 CASP6 CASP8 CASQ1 CASS4 CAVIN2 CBFA2T2 CBLC CBLN1 CBX3 CBX4 CBX7 CCDC134 CCDC170 CCDC177 CCDC57 CCDC59 CCDC92 CCL11 CCL19 CCL2 CCL20 CCN5 CCNA1 CCNA2 CCND1 CCND3 CCNG1 CCNL2 CCR2 CCR7 CCRL2 CCS CCT2 CCT4 CCT8 CD300A CD302 CD33 CD40 CD44 CD46 CD47 CD59 CD74 CDA CDADC1 CDC123 CDC23 CDC25A CDC27 CDC34 CDC42BPA CDC50A CDCA3 CDCA4 CDH1 CDH13 CDH2 CDH20 CDH3 CDH5 CDH9 CDIP1 CDIPT CDK16 CDK19 CDK2 CDK20 CDK5R1 CDK5RAP2 CDK6 CDK7 CDKL1 CDKN1A CDKN2D CDKN3 CDON CEBPG CELSR1 CEMIP2 CEND1 CENPE CENPF CENPM CENPQ CENPU CEP104 CEP162 CEP290 CEP63 CERK CES1 CETN3 CFAP69 CFAP74 CGREF1 CGRRF1 CH25H CHD5 CHEK1 CHEK2 CHGA CHGB CHL1 CHMP2A CHMP6 CHORDC1 CHPF CHRDL1 CHRNA10 CHST8 CILK1 CILP CIRBP CISD1 CKAP5 CKMT2 CKS2 CLASRP CLBA1 CLEC16A CLIC1 CLIC3 CLIC5 CLIP3 CLOCK CLTB CLTCL1 CLU CMAS CMC2 CMPK1 CNGA1 CNKSR2 CNN3 CNNM1 CNOT4 CNOT7 CNP CNPY3 COA1 COBLL1 COG7 COL14A1 COL1A2 COL4A4 COL9A2 COLQ COMMD3 COMMD4 COMMD9 COMP COPB2 COPG1 COPS2 COQ6 COQ8A CORT COX15 COX4I1 COX6B1 COX6C CPD CPEB3 CPED1 CPNE1 CPNE6 CPOX CPSF6 CPSF7 CPVL CRCP CRCT1 CREB3L1 CREB3L2 CRHR1 CRIP1 CRISP2 CRYBG2 CRYZ CSAD CSF1R CSF3R CSGALNACT1 CSK CSNK1A1 CSNK2A2 CSPG5 CSTF2 CTBP1 CTBS CTDP1 CTDSP2 CTPS2 CTSA CTSF CTSL CTSO CTSV CTTN CUEDC1 CUL3 CUTA CUX2 CWC25 CWH43 CXCL2 CXCL3 CXCL5 CYB561 CYB5R1 CYB5R3 CYP19A1 CYP2C18 CYP2J2 CYP46A1 CYP4F11 CYP51A1 CYRIA CYTIP DAP3 DAPK1 DARS1 DAXX DAZAP1 DAZAP2 DCAF11 DCAF17 DCAF4 DCLK2 DCP2 DCPH1 DCTD DCTN1 DCTN4 DCTPP1 DCXR DDI2 DDIT3 DDR1 DDX18 DDX24 DDX25 DDX42 DDX46 DEFB1 DEK DENND2D DENND5A DENND5B DENND6B DENR DEPP1 DET1 DGKA DHDDS DHRS12 DHX15 DHX29 DHX9 DIAPH2 DIMT1 DIO3 DIP2A DIPK2B DIXDC1 DKC1 DKK3 DLEC1 DLGAP1 DLGAP5 DMAC2L DMTF1 DNAH17 DNAH6 DNAI7 DNAJA2 DNAJB1 DNAJB2 DNAJB5 DNAJB9 DNAJC1 DNAJC16 DNAJC17 DNAJC28 DNAJC6 DNAJC9 DNAL4 DNASE1 DNASE1L1 DNMBP DNMT3A DNPH1 DOLPP1 DPAGT1 DPEP1 DPEP2 DPF1 DPF2 DPM3 DPP4 DPP6 DPYD DRC11 DRC3 DROSHA DSC1 DSC3 DTX3 DUSP26 DUSP5 DUSP6 DUSP7 DUT DVL2 DYNC1H1 DYNC1I1 DYNLL1 DYNLRB1 DYRK1A E2F4 E4F1 EAPP EBP ECHDC1 ECHS1 ECI2 EDC3 EDNRA EED EEF1B2 EEF1D EFCAB11 EFCAB14 EFHD2 EFNB1 EFS EGFR EGLN1 EHD1 EHF EIF2AK3 EIF3A EIF3D EIF3F EIF3J EIF3M EIF4A2 EIF4G2 EIF5A EIF5B ELAVL1 ELF1 ELMO2 ELMO3 ELOB ELOVL1 ELOVL2 EMC1 EMC6 EMD EML3 EML4 EMSY EN1 ENAH ENC1 ENDOG ENO1 ENTPD1 ENTR1 ENTREP2 ENTREP3 EPB41L4A EPCAM EPHB2 EPHB3 EPHX1 EPM2A EPPK1 EPRS1 EPS8 EPS8L2 ERCC5 ERCC6L ERCC8 ERG28 ERGIC3 ERH ERI3 ERLIN1 ERN1 ERO1A ERP44 ESM1 ESR2 ESRRG ETV1 ETV3 EVL EWSR1 EXOSC7 EXOSC8 EXOSC9 EXT2 EZH1 FA2H FABP4 FADS1 FADS3 FAIM FAM111A FAM149B1 FAM168B FAM174C FAM184A FAM20B FAM222B FAM32A FAM50B FAN1 FANCA FANCI FAP FARP1 FARSA FAS FASN FASTKD4 FASTKD5 FBLN5 FBXL7 FBXO2 FBXO28 FBXO42 FBXW11 FCER1G FCGR2C FDPS FEM1B FEM1C FEN1 FERRY3 FFAR3 FGD2 FGF13 FGF14 FGF2 FGFR2 FHL2 FHL5 FHOD3 FIBP FKBP14 FKBP3 FKTN FLNC FLOT2 FLRT1 FLRT2 FLT1 FLT4 FLVCR2 FMO3 FMR1 FNTA FOS FOSL1 FOSL2 FOXC2 FOXD2 FOXI1 FOXJ3 FOXO3 FPGS FRG1 FRMPD4 FRYL FTL FUBP1 FUS FUT1 FZD1 FZD2 FZR1 G3BP2 GAA GABBR1 GABBR2 GABRA1 GABRA4 GADD45A GAGE1 GAL3ST4 GALE GALK1 GALNT10 GATAD2A GATD3 GCC1 GCH1 GCK GCLC GCLM GDAP2 GDPD5 GEMIN4 GFOD1 GFOD2 GFPT1 GFUS GGT1 GHITM GHR GJB3 GLB1 GLB1L GLI2 GLO1 GLOD4 GLRX GLRX3 GLRX5 GLUL GMCL1 GMDS GMFB GMPR2 GNA11 GNA14 GNA15 GNB2 GNG5 GNL2 GNL3 GNL3L GNPAT GOLGA1 GOLPH3L GORASP2 GPATCH2L GPC1 GPC3 GPC4 GPER1 GPN3 GPR157 GPR161 GPR162 GPR176 GPR183 GPR19 GPR20 GPR22 GPR37L1 GPR39 GPR4 GPR63 GPRASP1 GPRASP3 GPSM3 GPT GPX1 GRB10 GRB14 GRHL2 GRIA4 GRIK1 GRIK4 GRIN1 GRK2 GRM1 GRN GRPEL1 GRSF1 GRWD1 GSE1 GSPT1 GSS GSTM4 GSTZ1 GTF2E1 GTF2H5 GTF3C1 GTF3C2 GTPBP4 GUCY1A1 GUCY1B1 GUK1 GYS1 GZMH GZMM H2AC8 H2BC11 H2BC21 H6PD HAAO HABP4 HADH HADHA HAL HARS2 HBB HBP1 HBQ1 HCK HDAC11 HDAC2 HDDC2 HEATR1 HEMK2 HES2 HEXA HEXB HGD HGH1 HGSNAT HIBCH HIF1AN HIF3A HINFP HINT1 HIRIP3 HJURP HK2 HLA-C HLA-E HLTF HMG20A HMGCR HMGN1 HMGN3 HMOX1 HNRNPA2B1 HNRNPAB HNRNPD HNRNPDL HNRNPR HOXA3 HOXA5 HOXA6 HOXB3 HOXC6 HOXC8 HP HPCAL4 HPGDS HPRT1 HPS1 HPSE2 HRH3 HROB HS2ST1 HSD11B2 HSD17B10 HSD17B8 HSDL2 HSF2 HSP90B1 HSPA12A HSPA1L HSPA4L HSPB3 HTATSF1 HTN3 HTR1E HTR2A HUS1 HYAL4 IARS1 IBTK ICAM3 ICAM5 ICMT IDE IDH3G IER2 IER3 IER5 IFI6 IFIT5 IFNAR1 IFT140 IFT22 IFT74 IFT88 IGBP1 IGF2R IGFBP4 IGSF6 IGSF9B IKBKB IKBKG IL10RA IL13RA1 IL13RA2 IL1B IL1RAP IL22RA1 IL2RG IL33R IL4R IL6 IL6R IL6ST ILF2 ILKAP IMP3 IMP4 IMPA1 IMPACT IMPDH1 IMPDH2 INAVA ING2 INHBA INPP1 INPP4B INPP5J INPPL1 INSIG1 INTS7 IPCEF1 IPPK IQCB1 IQSEC1 IQSEC3 IRAK3 IRF6 IRS1 IRX4 IRX5 ISCU ISG15 ISG20L2 IST1 ISYNA1 ITFG1 ITGA2 ITGA3 ITGA4 ITGAV ITGAX ITGB8 ITPK1 ITPR1 ITPR2 ITPR3 ITSN1 JADE1 JAK3 JHY JMJD6 JTB JUP KALRN KANK1 KANK2 KANSL1L KARS1 KAT6A KATNBL1 KAZN KCNAB3 KCNB1 KCNC1 KCNC4 KCND1 KCND2 KCNH6 KCNIP2 KCNMB2 KCNMB3 KCNV1 KCTD17 KCTD20 KCTD5 KCTD7 KDELR1 KDELR2 KDM4D KDM5A KDR KEAP1 KERA KHDC4 KHDRBS1 KHDRBS2 KHSRP KIAA0319L KIAA0753 KIAA0930 KIAA1549L KIF17 KIF18B KIF20A KIF22 KIF2C KIF5A KIFBP KIRREL1 KIT KITLG KLF12 KLF2 KLF3 KLF4 KLF7 KLF8 KLF9 KLHDC2 KLHDC8A KLHL18 KLHL21 KLHL23 KLHL25 KLHL26 KLHL29 KLHL7 KLRC3 KMO KNOP1 KPNA1 KRT10 KRT19 KRT32 KRT75 LAD1 LAGE3 LAMB1 LAMTOR5 LANCL1 LARP1 LARS1 LASP1 LATS1 LAX1 LBR LEPR LEPROT LFNG LGMN LHCGR LIF LIG4 LILRB1 LILRB5 LIN37 LIN7B LIN7C LINS1 LLGL1 LMAN1 LMAN2L LMBR1L LMBRD1 LMF2 LMNB1 LMO4 LNPEP LONRF3 LOXL1 LPCAT3 LRBA LRFN3 LRP12 LRPAP1 LRPPRC LRRC15 LRRC17 LRRC32 LRRC36 LRRC59 LRRFIP2 LRRTM4 LSM3 LSM4 LSM5 LSM6 LSM7 LSM8 LTB LTB4R LTF LY96 LYN LYRM1 LZTS1 MACO1 MAF MAFF MAG MAGEF1 MAGEH1 MAGI2 MAK MAK16 MAL MAN1B1 MANBA MAP2 MAP2K2 MAP2K7 MAP3K4 MAP3K5 MAP3K8 MAP3K9 MAP4 MAP4K3 MAP7 MAPK1IP1L MAPK6 MAPK7 MARCKS MAST2 MAVS MBTPS1 MBTPS2 MCF2 MCM5 MCOLN1 MCUR1 MDN1 ME1 ME2 MED12 MED17 MED23 MED24 MED28 MEF2C MEIS2 MEPCE MERTK METAP1 METTL2B METTL5 MEX3D MGAT3 MGST2 MIA3 MICA MICAL3 MICALL1 MID1 MID2 MILR1 MINDY1 MINDY2 MINPP1 MIOS MKNK1 MKRN2 MLXIP MMP1 MMP17 MMP27 MMP9 MMS19 MOAP1 MOB1A MOB3B MOCS1 MOCS3 MOG MOXD1 MPPE1 MPV17 MPZL1 MRAS MRM1 MRM2 MROH7 MRPL17 MRPL22 MRPL23 MRPL28 MRPL34 MRPL42 MRPS11 MRPS14 MRPS16 MRPS22 MRPS30 MRPS33 MRTO4 MS4A2 MSANTD2 MSH2 MSH6 MSR1 MTA2 MTCH2 MTDH MTERF4 MTHFSD MTMR14 MTMR6 MTOR MTUS1 MTUS2 MVB12B MVK MVP MX2 MXD4 MXI1 MYBL1 MYBL2 MYCBP2 MYF5 MYL4 MYL9 MYLK MYNN MYO16 MYO1B MYOZ3 MYT1 MZF1 NAA15 NAALAD2 NAB2 NACAD NACC2 NAE1 NAGK NAGLU NALF1 NAP1L1 NARF NAV2 NBN NCAPG NCAPG2 NCAPH NCBP1 NCBP3 NCF2 NCK2 NCOA3 NCOA6 NDST1 NDST3 NDUFA1 NDUFA3 NDUFA8 NDUFAB1 NDUFAF1 NDUFB1 NDUFB11 NDUFB2 NDUFB7 NDUFC1 NDUFS7 NECTIN2 NEDD4 NEK2 NEK9 NENF NEU1 NEU3 NEURL1 NEUROD2 NFATC2IP NFATC4 NFIB NFKBIB NFKBIE NFKBIL1 NFU1 NGFR NGLY1 NHLH1 NHLH2 NIP7 NIPA2 NIPAL3 NIPBL NIPSNAP1 NIPSNAP3B NISCH NIT1 NIT2 NKG7 NKTR NLGN1 NLGN3 NMD3 NME4 NME6 NMT2 NOC2L NOC3L NOL4 NOP14 NOP16 NOP56 NOTCH4 NOVA2 NPC2 NPDC1 NPEPPS NPRL2 NR0B2 NR1H2 NR2C2 NR2F2 NRAS NRBF2 NRG2 NRL NRP1 NRXN3 NSA2 NSD2 NSF NSL1 NTAN1 NTRK2 NUBP1 NUDT1 NUDT9 NUMB NUP107 NUP133 NUP155 NUP210 NUP37 NUP43 NUP58 NUP62 NUP88 NUSAP1 NXF1 NXN NXPE3 NXT1 OAT OAZ1 OAZ2 ODR4 OGFRL1 OGG1 OLFML1 OLFML2A OLFML2B OR10H3 OR12D3 ORAI2 ORC2 ORC5 ORM1 OSBPL8 OSGEP OTULINL OXCT1 OXR1 OXSR1 P2RX4 P2RX5 PACS1 PAFAH1B1 PAK3 PAK5 PALM PAMR1 PAQR3 PAQR4 PARD6A PARP1 PARP8 PAWR PAX3 PAX8 PAXBP1 PBX3 PCBD1 PCBP3 PCCA PCDHB3 PCDHB6 PCGF1 PCGF3 PCM1 PCMTD2 PCSK1N PCSK5 PCSK7 PCYT1B PDCD2 PDCD5 PDCD6IP PDE10A PDE1C PDE3A PDE5A PDE6B PDE6D PDE7B PDGFA PDIA3 PDIA5 PDK3 PDLIM4 PDPK1 PDZD2 PDZRN3 PDZRN4 PEBP1 PEF1 PENK PER3 PEX11A PEX12 PEX16 PEX26 PEX3 PEX5L PEX6 PFDN1 PFKFB1 PFKFB4 PGAP2 PGD PGK1 PGP PGPEP1 PGRMC1 PHACTR4 PHB1 PHC3 PHF1 PHF3 PHGDH PHIP PHLDA2 PHLPP2 PHYH PIAS2 PIBF1 PIERCE1 PIGF PIGG PIGL PIGP PIK3CA PIK3R5 PIM1 PIP4K2B PITPNC1 PITRM1 PKD1 PLA2G12A PLA2G3 PLA2G4A PLA2G6 PLA2R1 PLAG1 PLCB3 PLCXD1 PLEK PLEK2 PLEKHA5 PLEKHF2 PLEKHG6 PLEKHH3 PLEKHJ1 PLIN3 PLK1 PLOD3 PLP1 PLPPR2 PLPPR4 PLS3 PLXNA1 PMAIP1 PMP22 PMPCA PMPCB PNMT PNPLA4 PNPO PNRC1 POFUT1 POLA2 POLB POLD1 POLE3 POLR1D POLR1F POLR2C POLR2E POLR2F POLR3D POLR3F POP4 POP5 POP7 POSTN POU3F1 PPA1 PPA2 PPARD PPFIA2 PPFIA3 PPIH PPIL2 PPM1E PPM1H PPME1 PPOX PPP1CA PPP1CC PPP1R11 PPP1R26 PPP1R37 PPP1R3C PPP1R9A PPP2R1A PPP2R2A PPP2R2B PPP2R5E PPP3CC PPP4C PPP4R1 PPWD1 PRAF2 PRAMEF10 PRC1 PRDM1 PRDM10 PRDM13 PRDM2 PRDX1 PRDX3 PREB PRKAB1 PRKAB2 PRKAG1 PRKAR2A PRKCA PRKCH PRKCQ PRKD2 PRKD3 PRKX PRMT2 PRMT5 PRODH PRORP PROZ PRPH2 PRR15L PRRG1 PRRG2 PRRX2 PRSS23 PSG2 PSMB1 PSMB6 PSMC3IP PSMC6 PSMD10 PSMD12 PSMD14 PSMD2 PSMD3 PSMD4 PSMD7 PSMD8 PSMD9 PSME2 PSRC1 PSTPIP2 PTBP1 PTCH2 PTDSS1 PTGES3 PTGFR PTGIR PTGIS PTH1R PTK2B PTK7 PTPN12 PTPN7 PTPRA PTPRF PTPRG PTPRN2 PTPRO PTTG1 PTTG1IP PURA PUS7 PWP2 PXDC1 PYCR1 QDPR QPRT QSER1 RAB11B RAB11FIP3 RAB13 RAB14 RAB15 RAB22A RAB26 RAB27A RAB29 RAB31 RAB33B RAB35 RAB36 RAB3B RAB3GAP1 RAB40C RAB4B RAB5B RAB5C RABGGTA RAD51 RAD51AP1 RADX RAF1 RAI14 RALA RALBP1 RALGAPA1 RANBP10 RANGAP1 RAP1A RAPGEF3 RAPGEF4 RAPGEFL1 RARS1 RASA1 RASIP1 RASL11B RASL12 RASSF8 RB1CC1 RBBP4 RBBP7 RBCK1 RBKS RBL1 RBM14 RBM15B RBM22 RBM23 RBM3 RBM4 RBM41 RBM42 RBM8A RCBTB2 RCHY1 RCN2 RCOR3 RECQL REEP2 REL RELB RER1 RERGL RETREG3 RFC3 RFC5 RFK RFPL2 RFX3 RFXAP RGCC RGS16 RHBDD3 RHBDF1 RHBG RHOA RHOC RIC3 RIMS1 RIN2 RIN3 RIOK2 RIPK1 RIT2 RITA1 RLIG1 RMC1 RMDN3 RMI1 RNASEL RNASET2 RNF10 RNF125 RNF130 RNF170 RNF2 RNF208 RNF216 RNF220 RNF25 RNFT1 RNFT2 RNGTT RNPEP ROCK2 ROGDI ROR2 RPA1 RPA3 RPF1 RPGR RPGRIP1L RPH3AL RPL13A RPL15 RPL17 RPL31 RPL32 RPL34 RPL35 RPL36 RPL36AL RPL37 RPL37A RPL39L RPL6 RPP38 RPS12 RPS13 RPS14 RPS20 RPS24 RPS27 RPS29 RPS4X RPS6KA2 RPSA RRAS RRM1 RRM2 RRP1B RRP7A RSF1 RSRP1 RTN3 RTP4 RTRAF RUBCN RUFY3 RUNX1T1 RUSC2 RUVBL2 RWDD2A RXRG RXYLT1 S100A11 S100A2 S100A5 S100A8 S1PR1 S1PR5 SACS SAE1 SALL2 SAT1 SATB1 SAV1 SAYSD1 SBNO1 SBNO2 SCAF8 SCAMP2 SCAMP3 SCAMP5 SCARA3 SCARB2 SCARF1 SCD SCG5 SCMH1 SCN1B SCN2B SCN4A SCN8A SCO2 SCRN1 SCRN3 SCYL3 SDHA SDR39U1 SEC13 SEC14L1 SEC14L2 SEC31B SEC61A1 SEC61G SELENOP SELL SEMA4A SEMA4D SEMA6B SEMA6C SENP3 SEPHS1 SERINC1 SERINC5 SERPINB7 SERPINB8 SERPINF1 SERPINI1 SET SETD6 SF3A1 SF3B5 SFPQ SGCB SGSM3 SH2B3 SH2D2A SH2D3A SH3BGRL SH3BP5 SH3GL2 SH3PXD2A SHB SHCBP1 SHFL SHMT2 SHOC2 SHOX2 SHTN1 SIDT2 SIGLEC9 SIGMAR1 SIRT5 SIX2 SKIC2 SKIC8 SKP1 SLC11A2 SLC12A4 SLC12A5 SLC12A9 SLC14A1 SLC14A2 SLC16A2 SLC17A6 SLC19A1 SLC19A2 SLC1A3 SLC1A4 SLC1A6 SLC20A1 SLC24A1 SLC24A3 SLC25A13 SLC25A22 SLC25A44 SLC26A2 SLC27A3 SLC27A6 SLC28A3 SLC29A1 SLC2A1 SLC2A10 SLC2A11 SLC2A8 SLC34A2 SLC35A3 SLC35A5 SLC35E2B SLC37A4 SLC4A3 SLC50A1 SLC67A1 SLC6A11 SLC6A9 SLC7A4 SLC8A2 SLC8B1 SLC9A1 SLC9A2 SLC9D1 SLCO1C1 SLCO3A1 SLCO4A1 SLIRP SLIT1 SLPI SMAD3 SMAD4 SMAGP SMARCA5 SMARCE1 SMC4 SMG5 SMG6 SMIM7 SMOX SMS SMTN SNCA SNCB SND1 SNF8 SNPH SNRNP70 SNRPD1 SNRPE SNRPF SNRPG SNRPN SNUPN SNW1 SNX11 SNX13 SNX17 SNX2 SNX27 SNX7 SOCS1 SOCS2 SOCS5 SOD2 SOD3 SORBS1 SORBS3 SORCS3 SORD SOX12 SOX13 SOX18 SOX2 SOX4 SP2 SPAG4 SPAG5 SPAG7 SPAG9 SPATA20 SPATS2L SPCS1 SPCS3 SPG7 SPOCK3 SPP1 SPRYD7 SPTB SPTLC2 SQSTM1 SRCAP SRP54 SRPRA SRPRB SRRT SRSF10 SRSF3 SRSF5 SRSF7 SS18 SS18L2 SSB SSBP1 SSBP2 SSPN SSR1 SSRP1 ST6GALNAC2 ST8SIA4 STAG1 STAM STAMBP STAP2 STARD5 STARD8 STAT1 STAT2 STAT3 STAT6 STEAP3 STIMATE STK10 STK4 STMN1 STMN4 STS STX4 STXBP1 STYK1 SUCLG2 SUGP1 SUPT16H SUPT4H1 SURF1 SURF2 SUSD6 SVEP1 SYK SYN1 SYNE2 SYT13 TACC1 TACC3 TACO1 TADA3 TAF13 TAGLN2 TAP1 TARDBP TATDN2 TBC1D15 TBC1D16 TBC1D4 TBC1D5 TBC1D8 TBC1D9B TBCCD1 TBKBP1 TBP TBPL1 TBR1 TBX1 TBX19 TBX3 TBX6 TBXA2R TCF21 TCF3 TCF7 TCF7L2 TCFL5 TCIM TCN1 TCP1 TDP1 TDP2 TDRKH TECR TEK TENT5A TERF2IP TERT TET3 TEX10 TEX2 TF TFAP2A TFB2M TFE3 TFG TFIP11 TGFA TGFB1 TGFB3 TGFBR2 THADA THAP10 THBS1 THBS3 THOC7 TICAM1 TIMELESS TIMM13 TIMM17B TIMM50 TIMM8A TIMP3 TIPIN TJP1 TKFC TLCD3A TLK1 TLR5 TLR7 TMBIM6 TMC6 TMCC2 TMED3 TMED5 TMED9 TMEFF1 TMEM106C TMEM126B TMEM127 TMEM140 TMEM14A TMEM14B TMEM161A TMEM185B TMEM214 TMEM230 TMEM231 TMEM243 TMEM248 TMEM268 TMEM33 TMEM35A TMEM38B TMEM39B TMEM41B TMEM50B TMEM53 TMEM59 TMEM74B TMEM87A TMLHE TMOD3 TMPO TMX1 TNFRSF10B TNFRSF10D TNFRSF11A TNFRSF17 TNFRSF21 TNFSF14 TNFSF8 TNN TNNI2 TNNI3K TNNT3 TNPO1 TNS1 TNS3 TOP1 TOP2B TOP6BL TOR4A TP53BP1 TP53I3 TP63 TPD52L2 TPP1 TPX2 TRAF4 TRAK2 TRAPPC12 TRAPPC13 TRAPPC2 TRAPPC2L TRAPPC3 TRAPPC6A TRAPPC9 TRAT1 TREM1 TREM2 TRHDE TRIM15 TRIM28 TRIM29 TRIM32 TRIM36 TRIM45 TRIM46 TRIM52 TRIM62 TRIM8 TRIP11 TRMT1L TSC1 TSGA10 TSKU TSNAX TSNAXIP1 TSPAN4 TSPAN6 TSPAN7 TSPAN8 TSPO TSPYL1 TSPYL4 TSR1 TTC19 TTC33 TTLL1 TTLL7 TUBA1B TUBB TUBB3 TUBB4A TUBGCP3 TULP3 TUSC3 TUT4 TUT7 TXNL1 TXNRD1 TYMP UAP1 UBA2 UBA3 UBA7 UBAC1 UBE2L6 UBE2N UBE2S UBE2W UBE3A UBE3B UBE4B UBL3 UBR2 UBR5 UBXN4 UCK2 UCN UFSP2 UGP2 ULK1 UNC5C UPF1 UQCC1 UQCR10 UQCR11 UQCRC1 URGCP URI1 UROD USB1 USP10 USP15 USP22 USP27X USP34 USP4 USP47 USP48 USP49 USP6NL USP8 USP9X UTP11 UTP25 UTRN UVRAG UXS1 VAMP7 VANGL1 VAPA VAT1 VBP1 VCP VGF VOPP1 VPS13B VPS13C VPS13D VPS16 VPS41 VPS4B VPS53 VPS9D1 VRK1 VWA5A VWA8 WASF3 WBP4 WDHD1 WDR13 WDR19 WDR25 WDR26 WDR3 WDR33 WDR45 WDR46 WDR55 WDR6 WDR74 WDR77 WDR82 WDR91 WFDC1 WHR1 WLS WNT6 WSCD1 WWC3 XDH XPO1 XPO7 XPOT XRCC4 XRCC5 YEATS4 YIF1A YIPF2 YIPF6 YKT6 YPEL1 YPEL5 YTHDF3 YWHAB YY1 ZAP70 ZBED5 ZBP1 ZBTB1 ZBTB11 ZBTB16 ZBTB18 ZBTB22 ZBTB3 ZBTB32 ZBTB33 ZBTB44 ZBTB6 ZC2HC1C ZC3H3 ZC3H4 ZC3H7A ZC3H7B ZCCHC2 ZCCHC8 ZDHHC11 ZDHHC17 ZER1 ZFC3H1 ZFHX2 ZFHX3 ZFP2 ZFP36 ZFP69B ZFR2 ZFYVE26 ZHX2 ZKSCAN3 ZKSCAN4 ZMAT3 ZNF10 ZNF107 ZNF12 ZNF134 ZNF136 ZNF154 ZNF174 ZNF180 ZNF185 ZNF195 ZNF215 ZNF222 ZNF225 ZNF226 ZNF227 ZNF235 ZNF239 ZNF253 ZNF273 ZNF276 ZNF280B ZNF318 ZNF334 ZNF335 ZNF337 ZNF343 ZNF354A ZNF408 ZNF415 ZNF430 ZNF432 ZNF451 ZNF500 ZNF550 ZNF552 ZNF557 ZNF589 ZNF593 ZNF609 ZNF623 ZNF646 ZNF654 ZNF669 ZNF672 ZNF688 ZNF706 ZNF74 ZNF76 ZNF770 ZNF771 ZNF79 ZNF839 ZNF84 ZNHIT3 ZRSR2 ZSCAN5A ZSCAN9
